Paper: PMC5423553
Gene lists read by software from the paper's tables and supplementary files (Rummagene). Names were converted to human gene symbols, whatever the organism studied; row order is not kept.

Column: pbio.2000644.s010.xlsx-noPF_and_PF-Reference_codon
Caption: in the genetic circuit, in the Pdr5p coding region, or elsewhere in the genome (**S2 Table**)  Results of the whole genome sequencing.(XLSX)  Click here for additional data file
Genes (14): DOCK11, GLS, GAA, TSHZ1, AGA, FBN2, FLVCR2, TGM2, QPCT, CAT, ATM, GLYAT, SERPINA1, ITGA2B

Column: pbio.2000644.s010.xlsx-noPF_and_PF-Alternative_codon
Caption: in the genetic circuit, in the Pdr5p coding region, or elsewhere in the genome (**S2 Table**)  Results of the whole genome sequencing.(XLSX)  Click here for additional data file
Genes (14): QPCT, SFXN1, GLYAT, CAT, CGA, TAT, SERPINA1, GAA, TBX1, GGT1, GLS, GCG, ATM, GGCT
